Paper: PMC4585817
Source: Rummagene, which extracts columns of genes from supplementary tables. Genes are given as human symbols even where the study used another organism, and not in the table's order.

Column: srep14324.nxml--Downregulated_in_AD_vs_control_in_all_5_data_sets
Caption: were significantly downregulated with disease in each of 5 data sets (Fig. 1a and **Table 1**)  List of 24 genes downregulated in AD consistently across 5 data setsSLC25A11SNAP25SYPTPI1UQCRC1YWHAB
Genes (6): AP3B2, ATP1A3, ATP5F1B, ATP6V1E1, ATP6V1G2, BNIP3

Column: srep14324.nxml--Unnamed_1
Caption: were significantly downregulated with disease in each of 5 data sets (Fig. 1a and **Table 1**)  List of 24 genes downregulated in AD consistently across 5 data setsSLC25A11SNAP25SYPTPI1UQCRC1YWHAB
Genes (6): ATP5MJ, C14orf132, CACNG3, GNG3, GOT2, MAGED1

Column: srep14324.nxml--Unnamed_2
Caption: were significantly downregulated with disease in each of 5 data sets (Fig. 1a and **Table 1**)  List of 24 genes downregulated in AD consistently across 5 data setsSLC25A11SNAP25SYPTPI1UQCRC1YWHAB
Genes (6): MRPS11, NEUROD6, PPP1R11, PTPRN2, RGS7, SLC17A7

Column: srep14324.nxml--Unnamed_3
Caption: were significantly downregulated with disease in each of 5 data sets (Fig. 1a and **Table 1**)  List of 24 genes downregulated in AD consistently across 5 data setsSLC25A11SNAP25SYPTPI1UQCRC1YWHAB
Genes (6): SLC25A11, SNAP25, SYP, TPI1, UQCRC1, YWHAB
